Paper: PMC3319245
Source: Rummagene, which extracts columns of genes from supplementary tables. Genes are given as human symbols even where the study used another organism, and not in the table's order.

Column: v1.xml-Table_1-Yeast_homolog
Genes (5): ATRX, MLH1, MSH2, NDP, OGG1

Column: v1.xml-Table_1-Human_homolog
Genes (7): APEX1, ERCC5, GEN1, MGMT, MLH1, MSH2, NDP
